Paper: PMC4849852
Gene lists read by software from the paper's tables and supplementary files (Rummagene). Names were converted to human gene symbols, whatever the organism studied; row order is not kept.

Column: ParkerMCS000679.nxml--Gene_name
Caption: tumor/normal comparisons using paired calls were prioritized based on several filtering steps (Fig. 2; **Table 1**)  List of genes found to have a somatic mutation in the patient with more than 20 reads supporting the variant and having a predicted moderate or high effect on coding sequence based on the SnpEff algorithm, as well as the predicted functional consequence on the protein as determined by a combination of both SIFT and PolyPhenAGBL4AGMOALOX12AMZ2APCBAG1CDH19CDH2CNN2CSMD3DAZAP1EYA1FCN1KLHL6NOTCH2OR2B2PDGFRARAPGEF1RRBP1SAMD12SEC14L1SLC35A5SP4TAS2R16TMED9UNC13AVMP1
Genes (27): CDH2, CDH19, KLHL6, DAZAP1, EYA1, RRBP1, UNC13A, CNN2, AGMO, BAG1, SAMD12, SP4, AGBL4, PDGFRA, FCN1, APC, OR2B2, ALOX12, CSMD3, TAS2R16, VMP1, TMED9, SEC14L1, NOTCH2, SLC35A5, RAPGEF1, AMZ2
